Paper: PMC12541835
Source: Rummagene, which extracts columns of genes from supplementary tables. Genes are given as human symbols even where the study used another organism, and not in the table's order.

Column: tlcr-14-09-3553-supplementary.pdf-1-Gene_Symbol
Genes (26): VTN, NCF1, MBL2, ITGAV, ACKR2, TREM2, WDFY3, APOE, ITGB3, NRP2, ANXA1, ABCC11, ABCG1, EDIL3, PPARG, SIRT6, TGFB1, PLCG1, MSR1, UCP2, FPR2, RAB17, SERPINA1, IGF2R, SCARF1, CALR

Column: tlcr-14-09-3553-supplementary.pdf-2-Gene_Symbol
Genes (23): ANXA2, MFGE8, IL6, ELANE, ARHGEF33, ALDH2, XRCC4, CASP3, ALOX12, TLR9, QPCTL, SIRPA, NFE2L2, C3, GATA2, TLR3, PLGRKT, TGFB3, IFNB1, XKR4, GAPDH, CASP1, MTOR

Column: tlcr-14-09-3553-supplementary.pdf-3-Gene_Symbol
Genes (24): NRF1, UBE2D3, ID3, CRK, IL1RN, GPR101, EGLN3, ALOX15B, LGALS3, IL6R, TNFSF13B, ANG, CD5L, FPR3, FGL2, PTPN6, IL1B, NTN1, SIAH2, CLU, SFTPD, IRF3, LGR6, GPR18

Column: tlcr-14-09-3553-supplementary.pdf-6-probeID; tlcr-14-09-3553-supplementary.pdf-6-Gene
Genes (20): HAVCR1, PHACTR1, PLGRKT, S1PR5, ANXA1, SCARB1, ALDH2, NLRP3, CRK, CD274, SIAH2, SIRT1, FGL2, CASP3, UCP2, MSR1, TLR3, NCF1, TGFB3, MFGE8

Column: tlcr-14-09-3553-supplementary.pdf-7-probeID; tlcr-14-09-3553-supplementary.pdf-7-Gene
Genes (34): CRK, CASP3, UCP2, EGLN3, PHACTR1, TGFB3, MPO, CLU, FN1, NRP2, C3, PLGRKT, NCF1, TGM2, CASP1, ITGB3, TLR3, GAS6, SCARB1, FGL2, PLCG1, ABCG1, MSR1, PPARG, ID3, S1PR5, ANXA2, ELANE, IL6, GATA2, FPR3, IRF3, ANXA1, HAVCR1

Column: tlcr-14-09-3553-supplementary.pdf-8-probeID; tlcr-14-09-3553-supplementary.pdf-8-Gene
Genes (11): FPR2, CD274, SIAH2, ITGAV, QPCTL, ALDH2, NLRP3, SIRT1, HMGB1, MFGE8, GAPDH
